Paper: PMC3581559
Source: Rummagene, which extracts columns of genes from supplementary tables. Genes are given as human symbols even where the study used another organism, and not in the table's order.

Column: pone.0057053.s002.doc-0-Gene_Name; pone.0057053.s002.doc-0-Gene_Name_1; pone.0057053.s002.doc-0-Fold_change
Caption: activity, and cytokine/chemokine mediated signaling pathways were identified as putative signatures of these functions (**Table S2**)  Selected microarray gene expression significantly altered in peripheral blood mononuclear cells (PBMC) of advanced stage non-small cell lung cancer patients compared with healthy subjects.(DOC)  Click here for additional data file
Genes (68): ACP3 ADA2 BCL2L1 BDNF BMP1 C1QB C1QC CCR1 CCR2 CD1D CDY1B CEL CRISP3 CTNNA2 CTNNAL1 CXCR4 DAPP1 DEFB118 DOK2 DUSP29 EP300 EYA1 FES FGF3 FKBP5 GNMT HAT1 ICMT IL1RAP IL2RG IL4R IL9 INHBE ITGB8 KCNMA1 KIT LTBP4 LXN NOD2 NRG1 PF4 PIK3C3 PIK3CD PLA2G10 PLA2G4F PLCG1 PLSCR4 PRKCZ PTPRN PTPRN2 PTPRT PTPRZ1 RIGI SERINC1 SGMS2 SLC22A16 SLC22A4 SPTLC1 STAT1 SYN2 TGFB2 TIMP1 TIMP2 TIMP4 TLR1 TLR4 TOP2A VEGFD

Column: pone.0057053.s003.doc-0-Gene_Name
Caption: and protein tyrosine phosphatase activity were identified from this set of 669 gene transcripts (**Table S3**)  Selected microarray gene expression significantly altered in PBMC of advanced-stage non-small cell lung cancer patients after chemotherapy with cisplatin and gemcitabine compared with that before chemotherapy.(DOC)  Click here for additional data file
Genes (55): APBA1 ATP6AP2 BAD BCL3 BDNF CADPS2 CARM1 CD86 CENPE COPB1 COPB2 CREBBP CRISP3 CXCR4 DOK2 EHMT2 ELK1 IFNB1 IL2RG INPP5D KAT7 KCNMA1 KIF20A KMT2C MAP3K11 MAP7 MAPK14 MAPRE1 NLRC4 PIK3CD PLCG1 PRC1 PRKCZ PTK2 PTPN6 PTPRA PTPRE RAB2A RASA1 RHAG S100A8 SHC1 SLC22A4 SMC1A SRPRA STAT1 STXBP1 STXBP2 SUN2 SYN2 TLR5 TLR7 TOP1MT TRAM1 TTK

Column: pone.0057053.s001.doc-0-Gene_name
Caption: from Roche according to the company’s protocols (www.roche-applied-science.com), and their sequences are given in **Table S1**  Primer sequences and probe product number for assay quantitative real-time polymerase chain reactions used in the present study.(DOC)  Click here for additional data file
Genes (5): CRISP3 DOK2 IL2RG TLR7 TOP1MT

Column: pone.0057053.s004.doc-0-Gene_Name
Caption: that in cluster 2. This pattern was seen for 18 of the 73 genes (**Table S4**)  Selected microarray gene expression significantly up-regulated in PBMC of advanced stage non-small cell lung cancer patients with different stages and histopathologies in association with 1.5 fold change identified by unsupervised hierarchical clustering analysis.(DOC)  Click here for additional data file
Genes (67): ADAMTS20 C1QC CALD1 CAPS2 CDH20 CNTN4 COLEC12 CRISP3 FBN2 FGF20 FGF7 FHL2 FLRT2 FOLR1 FRAS1 GAN GATA1 GNG12 HMGCS2 INHBE INSL6 ITGB8 KIT MLH3 MYLK NDUFC2 NFIB NOX4 NPC1L1 NR1I2 OPRL1 P2RX3 PBX1 PCDH17 PCDH7 PCDHB15 PCDHB16 PF4 PLA2R1 PLOD2 PLSCR4 POFUT3 PON1 PPIC PPIL4 PTGFR PTPRN RHAG SGO2 SLC17A2 SLC17A4 SLC6A15 SLC9A4 SLCO1A2 STS TFIP11 TGFB2 TIGD1 TNK1 TP63 TREML4 TRIM4 TSHB UGT2B10 UGT2B17 ZNF648 ZSCAN20

Column: pone.0057053.pdf-2-Gene_Name
Genes (20): BAD BCL2L1 CREBBP CXCR4 DOK2 ELK1 FES FKBP5 IL2RG IL4R INPP5D MAPK14 PIK3CD PLCG1 PRKCZ PTK2 PTPN6 RASA1 SHC1 STAT1
